Source: Rummagene, which extracts columns of genes from supplementary tables. Genes are given as human symbols even where the study used another organism, and not in the table's order.

Genes (20): BAG3, C20orf96, CHORDC1, DNAJA4, DNAJB4, HSP90AA1, HSP90B1, HSPA4L, HSPA5, HSPB8, HSPB9, HSPH1, MYL1, PDIA4, RNPC3, TNNT3, TRMT2A, TTC3, XPO1, ZZZ3
Column: 41598_2024_58679_MOESM3_ESM.csv--Unnamed_1

Paper: PMC11031576
